Source: Rummagene, which extracts columns of genes from supplementary tables. Genes are given as human symbols even where the study used another organism, and not in the table's order.

Genes (19): BPIFA2 CAPNS1 EFEMP2 FGL1 FN1 GLIPR2 GOLM1 GRN HGFAC IGL KRT14 LCP1 LHB PEPD SERPINA7 SERPINB10 TAGLN2 THBS1 TREML1
Column: fvets-07-569587.nxml--Gene_names
Caption: differentially expressed between the P and NP groups (≥1.5-fold, Student's t-test, P < 0.05) (**Table 1**)  Differentially expressed proteins in the serum of early pregnant (P group) and non-pregnant (NP group) jenniesTHBS1FN1LOC100630489SERPINA7IGLGOLM1IGFBP-2LCP1C2H4orf33PEPDSERPINB10TAGLN2TREML1CAPNS1GLIPR2EFEMP2HGFACGRNFGL1LHBBPIFA2KRT14

Genes (16): BPIFA2 CAPNS1 FN1 GLIPR2 GOLM1 GRN HGFAC IGL KRT14 LHB PEPD SERPINA7 SERPINB10 TAGLN2 THBS1 TREML1
Column: Table_3.xlsx-Information_of_altered_proteins-Unnamed_3
Caption: between the P and NP groups (≥1.5-fold, Student's t-test, P < 0.05) (Table 1, **Supplementary Table 3**)  Click here for additional data file

Paper: PMC7642908
